Paper: PMC8130533
Source: Rummagene, which extracts columns of genes from supplementary tables. Genes are given as human symbols even where the study used another organism, and not in the table's order.

Column: 12967_2021_2873_MOESM1_ESM.doc-0-Gene_ID; 12967_2021_2873_MOESM1_ESM.doc-0-Gene_Symbol
Caption: patients and three healthy donors using RNA-seq analysis. The results indicated the expression of PRICKLE**1**  Additional file 1.. Figure S1. qRT-PCR and western blotting analysis of PRICKLE1 expression in 18 AML patients; Figure S2. Association of PRICKLE1 expression with FAB classifications monocytic-AML (AML-M5) and granulocytic-AML (AML-M1/M2/M3), and NPM1 gene mutation; Figure S3. Overall survival (OS) of CN-AML patients according to PRICKEL1 expression in our study and in TCGA-LAML data; Figure S4. Comparision of the FLT3 expression levels between the PRICKLE1high and PRICKLE1low groups by using the TCGA-LAML database; Table S1. Fourteen differentially expressed genes between AML patients and healthy controls; Table S2. Patients’ information in western blotting; Table S3. Sixteen differentially expressed genes between AML patients and healthy controls
Genes (14): WT1, WNT6, CELSR1, FZD2, RNF144B, RNF149, WNT7B, PRICKLE1, FLT3, GPC3, ARHGAP24, AXIN2, ARHGAP5, GPC4

Column: 12967_2021_2873_MOESM1_ESM.doc-2-Gene_ID; 12967_2021_2873_MOESM1_ESM.doc-2-Gene_Symbol
Genes (16): AXIN2, CCL22, CCL23, CCL24, PRICKLE1, MMP14, MMP19, RHOH, RNF149, ARHGAP5, S100A1, ARHGAP24, CDH1, MMP7, RNF144B, MMP2
